Gene lists read by software from the paper's tables and supplementary files (Rummagene). Names were converted to human gene symbols, whatever the organism studied; row order is not kept.

Genes (164): ACIN1, ACTB, ACTN4, AGR2, AP2M1, APLP2, ARHGEF2, ARPC2, ASPH, ATP5F1C, ATP5IF1, ATP5MG, ATP5MK, ATPSCKMT, BANF1, BUB3, C10orf143, C5orf15, CALR, CAPN1, CAPN2, CCDC57, CCT2, CCT8, CD151, CD63, CDC20, CEBPE, CFAP45, CFL1, CHCHD2, CIB1, CLDN4, COX7C, CRACR2B, CST9, CTDSP2, CTSC, DDIT4, DDX19B, DHCR7, DNTTIP1, DYNLRB1, ECH1, EDF1, EEF1D, EIF3E, EIF4B, EIF4EBP1, EIF6, ELF3, FANCM, FDPS, GNB1, GPANK1, GPX4, GUK1, HADHA, HDGF, HIF1AN, HNRNPA1, HNRNPK, HSPA8, HTRA2, IFITM2, IGHMBP2, ISCA2, KIAA0753, KLHL35, KRT18, KRT7, KRT8, LAPTM4A, LDHA, LGMN, MAL2, METTL1, MICALL1, MIF, MOV10, MSH2, MTHFD2, MUS81, MYC, NDUFAB1, NDUFB10, NDUFS6, NKX2-1, NSA2, OAT, OCIAD2, OXA1L, PCBP1, PCYOX1, PHYKPL, PLEKHG2, PNN, PNPLA2, POLD2, PPA1, PPP1CA, PRDX6, PSMA4, PSMB3, PSMB8, PTGES3, PYCR3, QSOX1, RACK1, RPL12, RPL22, RPL27A, RPL35A, RPL36, RPL37, RPL37A, RPL8, RPS14, RPS24, RPS25, RPS26, RPS28, RPS3, RPS5, RPS9, S100A16, S100P, SH2D6, SLC66A1, SMAGP, SNRPB, SNRPF, SNRPG, SORBS1, SRM, SRP14, SRP9, ST14, ST7L, STRN4, TACSTD2, TAGLN2, TAP1, TGFBI, TKT, TM9SF1, TMEM106C, TMEM150A, TNFSF13, TOMM7, TPD52L2, TPT1, TRIM41, TRMT112, TSFM, TSPAN4, TSSC4, TXN, TXNRD1, UBC, UQCRH, VAMP8, WDR77, YWHAE
Column: ocl-0101-0096-s01.docx-0-Supplementary_Table_1_List_of_SNPs_analyzed_for_response_to_chemotherapy_and_overall_survival_1
Caption: Of the 279 SNPs genotyped, 2**1**  Supplementary data  Click here for additional data file

Genes (26): ACIN1, ARHGEF2, CCDC57, CCT8, DDIT4, EIF6, HADHA, HNRNPA1, HNRNPK, HSPA8, KIAA0753, KLHL35, LGMN, PHYKPL, PTGES3, PYCR3, QSOX1, RACK1, RPL37A, RPS9, SLC66A1, SRP14, TGFBI, TKT, TMEM106C, WDR77
Column: ocl-0101-0096.nxml--Pa
Caption: Of the 279 SNPs genotyped, 21**3**  Summary of 28 SNPs and OSgeneKLHL35HNRNPKARHGEF2KIAA0753RPL37AQSOX1PYCR3CCDC57PHYKPLLGMNRACK1EIF6CCT8TKT-C10orf55RPS9HSPA8PQLC2PTGES3TGFBIACIN1SRP14HNRNPA1DDIT4TMEM106CWDR77HADHA

Paper: PMC9932833
